Source: Rummagene, which extracts columns of genes from supplementary tables. Genes are given as human symbols even where the study used another organism, and not in the table's order.

Genes (6): CATSPERB, CDYL, CREM, PRKAG2, TSGA10, TSSK1B
Column: 13148_2021_Article_1088.nxml--Gene_name; 13148_2021_Article_1088.nxml--Gene
Caption: was found to be enriched on 5527 genes, out of which 105 (1.9%) and 1**4**  Sequences of the primers used and annealing temperature for each geneCREMCDYLPRKAG2CATSPERBTSGA10TSSK1B

Genes (114): ACSBG2, ACVR2A, ADAM2, ADAM21, ADAM29, ADAMTS2, AFF4, AFG2A, AMD1, ASH1L, AURKC, BBS2, BMAL1, BNC1, BRDT, CATSPER3, CATSPERB, CATSPERD, CCR6, CCT4, CCT5, CCT7, CD9, CDYL, CIB1, DDX25, DDX4, DIAPH3, DMRT1, DNAAF11, DNAH5, DNAI1, DNMT3A, DZIP1, ELL3, GOLGA3, HOOK1, HSPA2, IFT81, IMMP2L, INTS13, IQCF1, KHDRBS1, KLHL10, KLHL32, LGR4, LRGUK, LRRK2, MEI4, MICAL2, MORC1, MROH2B, NECTIN2, NECTIN3, NLRP14, NPHP1, NPHP4, NR6A1, OCA2, ODF1, OVGP1, PACRG, PAFAH1B3, PDILT, PIWIL1, PIWIL3, PLTP, PRDM14, PSME4, QKI, RACGAP1, RAD21L1, RAI14, RARA, RBP1, RHBDD1, RNF8, SCMH1, SEPTIN4, SERPINA5, SHCBP1L, SIAH1, SLC26A8, SLC9B1, SLC9B2, SLC9C1, SLCO4C1, SMS, SPACA3, SPAG16, SPAG6, SPATA16, SPATA2, SPATA31E1, SPATA9, SRPK1, STRBP, SUN1, SYNE1, TAF4B, TDRD9, TDRKH, TEKT3, TP63, TSNAXIP1, TSPAN8, TSSK1B, TSSK2, TTLL5, UBE2B, USP42, ZP2, ZP4, ZPBP
Column: 13148_2021_1088_MOESM2_ESM.xlsx-Sperm_Formation_Maturation_IgG-Gene_Name
Caption: The exhaustive list of TH**2**  Additional file 2. Gene ontology analysis of TH2B associated genes; TH2B associated genes involved in sperm function and embryo development

Genes (104): ABHD2, ACR, ACSBG2, ACVR2A, ADAD1, ADAM20, ADAM29, ADAMTS2, AFG2A, AGFG1, ASPM, ASZ1, AXL, BMAL1, CABS1, CABYR, CACNA1I, CATSPERB, CCDC40, CCNA1, CCR6, CDYL, DDX25, DIAPH3, DMRT1, DNAAF11, DNAH5, DNMT3A, DNMT3L, DZIP1, FKBP6, FSCN3, HERC2, IMMP2L, INPP5B, IZUMO1, KATNAL1, KLHL32, LDHC, LGR4, LIMK2, LRGUK, LRRK2, M1AP, MEI1, MEI4, MNS1, MORC1, MORN2, NDC1, NECTIN3, NME8, NPHP1, NPHP4, OCA2, OSBP2, PACRG, PAFAH1B2, PARP11, PATZ1, PGK2, PIWIL2, POC1A, PRDM14, PTCHD3, PYGO1, RAI14, RNF17, ROPN1L, RUVBL1, SCMH1, SEPTIN4, SLC9B2, SMOX, SPAG16, SPAG8, SPAG9, SPAM1, SPATA16, SPESP1, SSTR1, SYNE1, TAC3, TAF4B, TBATA, TDRD5, TDRD7, TEX101, TEX15, TNP1, TSGA10, TSNAX, TSSK1B, TTLL1, TTLL5, TUBD1, TXNRD3, UTP14C, VIPAS39, WDR33, WFDC2, YBX3, ZAN, ZP3
Column: 13148_2021_1088_MOESM2_ESM.xlsx-Sperm_Formation_Maturation_TH2B-Gene_Name
Caption: The exhaustive list of TH**2**  Additional file 2. Gene ontology analysis of TH2B associated genes; TH2B associated genes involved in sperm function and embryo development

Genes (76): ACSBG2, ACVR2A, ADAD1, ADAM29, ADAMTS2, ADCY10, ADCYAP1R1, AFG2A, AGFG1, ASZ1, AXL, BCL6, CABS1, CADM1, CATSPERB, CCNA1, CCNI, CDYL, CREM, CYLC2, DDX25, DNAH9, DNMT3A, DNMT3L, DZIP1, EIF4G3, FAS, FKBP6, FSHR, GATA4, HERC2, HERPUD2, HORMAD1, HSF2BP, IMMP2L, KHDRBS3, KIT, LHCGR, LIMK2, MAK, MERTK, MLH1, MORC1, MSH2, MSH4, PAFAH1B2, PATZ1, PAX5, PIWIL2, PLEKHA1, RAD18, RBP4, RNF17, ROS1, RUVBL1, SPAG16, SPAG9, SPATA16, SPATA3, SPATA7, STRA8, SYCP1, TBPL1, TDRD5, TDRD7, TEX15, TNP1, TSGA10, TSNAX, TSSK1B, TUBD1, TXNRD3, TYRO3, UTP14C, WDR33, WFDC2
Column: 13148_2021_1088_MOESM2_ESM.xlsx-Sperm_Formation_Maturation_TH2B-Genecodis_gene_list_for_spermatogenesis
Caption: The exhaustive list of TH**2**  Additional file 2. Gene ontology analysis of TH2B associated genes; TH2B associated genes involved in sperm function and embryo development

Genes (148): ACOD1, ACVR2A, ACVRL1, AFF3, ALDH1A3, ALX1, ALX4, ANGPT1, APELA, ARID5B, ASH1L, BCL11B, BMPR1A, C6, CCNB2, CDON, CELF4, CELSR1, CENPU, CERT1, CHD7, CHST11, CLASP1, CLASP2, COBL, COPS3, CSRNP1, DLX2, DNMT3A, DSCAML1, EDNRA, EHMT1, EIF4E2, EPAS1, EPB41L5, EYA1, FBLN1, FBN2, FGF2, FGFR1, FKBP4, FOXC2, FOXE1, FRAS1, FUT8, FZD3, GABRG2, GDF3, GJA5, GLI3, GNAQ, GREM2, GRHL2, HINFP, HIPK1, HLX, HOXD10, HSD17B2, IFT122, IFT54, IGFBP7, IL1B, ITPR1, KIAA1217, KMT2A, LAMA2, LDHA, LEF1, LMBR1, LNPK, LRP5, LRP6, MAP3K20, MBNL1, MBTD1, MEF2C, MIB1, MMP16, MTHFD1L, MTOR, MYH3, MYO1E, NDN, NDRG4, NDST1, NIPBL, NODAL, NR4A2, NRG1, OSR2, OTX2, OVOL2, PAX7, PCDH8, PCSK5, PCSK6, PDGFC, PLCB1, PRDM14, PRRX1, PTCH1, RACGAP1, RARA, RBM19, RBPMS2, RC3H2, RDH10, RIPPLY2, ROR2, RPGRIP1L, RSPO2, RTCB, RYR2, SATB2, SCEL, SEC24C, SEMA3C, SETD2, SHOX2, SIX1, SIX2, SLC35D1, SLC4A10, SMAD1, SMAD2, SMAD3, SMAD5, SMO, SOX6, STOX2, STRA6, SYF2, TAL2, TANC2, TBC1D32, TBX5, TBXT, TEAD1, TP63, TWIST1, UBE2B, VPS52, WDPCP, WDR19, YAP1, ZBTB16, ZFPM2, ZMIZ1
Column: 13148_2021_1088_MOESM2_ESM.xlsx-Embryo_Development_ChIPIgG-Gene_Name
Caption: The exhaustive list of TH**2**  Additional file 2. Gene ontology analysis of TH2B associated genes; TH2B associated genes involved in sperm function and embryo development

Genes (143): ACO1, ACVR2A, AFF3, ALS2, ALX4, ANGPT1, APBA1, APBA2, ARID1A, ARID5B, C2CD3, C6, CC2D2A, CCDC47, CCM2, CDON, CELF4, CERT1, CHD7, CHST11, CLASP1, COBL, CREBBP, CRIPTO, CTNNB1, DACT1, DISP1, DLX2, DNMT1, DNMT3A, DSCAML1, DUSP3, DYNC2I1, EMX1, EN2, EOMES, EPAS1, EPN1, EVX1, EYA1, FBN2, FBXW4, FRAS1, FRS2, FUT8, FXN, GABRG2, GATA6, GCM2, GIGYF2, GNA12, GNAQ, GREM2, GRHL2, GRSF1, HAND1, HEG1, HIPK2, HOXA1, HOXA3, HOXA6, HOXB9, HOXD13, HOXD3, IFT52, IGFBP7, INPP5B, ITPR1, KIAA1217, KIDINS220, KMT2A, LAMA2, LIF, LMBR1, LRP6, MBTD1, MIB1, MMP16, MMP9, MSX1, MSX2, MTHFD1L, MTOR, MYH3, MYO7A, NDRG4, NEUROD1, NFE2L2, NKX3-2, NRG1, OSR1, OSR2, OVOL2, PCSK5, PCSK6, PITX1, PLCB1, PRDM14, PRRX1, PYGO1, RBM19, ROR2, RSPO2, RYR2, SALL1, SATB2, SETD2, SHOX2, SIN3A, SIX1, SIX2, SLC37A4, SLC4A10, SMAD1, SMAD2, SMAD3, SOX6, SPP1, STOX2, SULF2, TAB1, TAL1, TANC2, TAPT1, TBC1D32, TBX15, TBX20, TBX5, TCF7, TEAD1, TGFB2, TSLIG2, TTPA, UBR3, VMP1, WDPCP, WDTC1, WNT3A, WNT7A, YAP1, YBX3, ZBTB16, ZFPM2
Column: 13148_2021_1088_MOESM2_ESM.xlsx-Embryo_Development_ChIPTH2B-Gene_Name
Caption: The exhaustive list of TH**2**  Additional file 2. Gene ontology analysis of TH2B associated genes; TH2B associated genes involved in sperm function and embryo development

Paper: PMC8088685
